Source: Rummagene, which extracts columns of genes from supplementary tables. Genes are given as human symbols even where the study used another organism, and not in the table's order.

Genes (9): SERPINA1, MPG, QPCT, GLYAT, FLVCR2, ASAH1, ATM, AGT, SFXN1
Column: EVA-15-1792-s001.docx-3-Repeat
Caption: size, fish communities dominated by brook trout, and limited inlet or outlet expanse (Table **S1**)  Supporting information S1  Click here for additional data file

Paper: PMC9679253
